Gene lists read by software from the paper's tables and supplementary files (Rummagene). Names were converted to human gene symbols, whatever the organism studied; row order is not kept.

Genes (10): ARID1B, ARID2, ARID3B, ARID3C, ARID4B, ARID5B, JARID2, KDM5B, KDM5C, KDM5D
Column: ott-7-315.nxml--ARID_subfamilies
Caption: review the literature to date regarding the relationship between the ARID family and cancer (**Table 1**)  ARID family and related cancersARID1ARID1BARID2ARID3ARID3BARID3CARID4ARID4BARID5ARID5BJARID1JARID1BJARID1CJARID1DJARID2

Paper: PMC3933769
